Paper: PMC6503028
Source: Rummagene, which extracts columns of genes from supplementary tables. Genes are given as human symbols even where the study used another organism, and not in the table's order.

Column: MGG3-7-e630-s003.docx-0-Gene; MGG3-7-e630-s004.docx-0-Gene; MGG3-7-e630-s002.docx-0-Gene
Caption: Click here for additional data file
Genes (105): ABCC9, ACTA2, ACTC1, ACTN2, AKAP9, ANK2, ANKRD1, BAG3, CACNA1C, CACNA2D1, CACNB2, CALM1, CASQ2, CAV3, CBS, COL3A1, COL5A1, COL5A2, CRYAB, CSRP3, DES, DMD, DSC2, DSG2, DSP, EMD, EYA4, FBN1, FBN2, FKTN, FLNA, FXN, GATA4, GATAD1, GLA, GPD1L, HCN4, JAG1, JPH2, JUP, KCND3, KCNE1, KCNE2, KCNE3, KCNH2, KCNJ2, KCNJ5, KCNJ8, KCNQ1, LAMA4, LAMP2, LDB3, LMNA, MED12, MYBPC3, MYH11, MYH6, MYH7, MYL2, MYL3, MYLK, MYOZ2, MYPN, NEXN, NKX2-5, NOTCH1, PKP2, PLN, PLOD1, PRKAG2, PRKG1, PTPN11, RAF1, RBM20, RYR2, SCN1B, SCN2B, SCN3B, SCN4B, SCN5A, SKI, SLC2A10, SMAD3, SMAD4, SNTA1, TBX1, TBX20, TBX5, TCAP, TGFB2, TGFB3, TGFBR1, TGFBR2, TMEM43, TMPO, TNNC1, TNNI3, TNNT2, TPM1, TRDN, TRPM4, TTN, TTR, TXNRD2, VCL
